Paper: PMC7656255
Source: Rummagene, which extracts columns of genes from supplementary tables. Genes are given as human symbols even where the study used another organism, and not in the table's order.

Column: 41467_2020_19342_MOESM1_ESM.docx-2-Supplementary_table_3_Common_genes_in_different_panels
Caption: the detection of somatic and germline mutations in 484 breast cancer-specific genes (Supplementary Data **1**)  Supplementary Information
Genes (311): ABL1, AKT1, AKT2, AKT3, ALK, ALOX12B, AMER1, ANKRD11, APC, AR, ARAF, ARID1A, ARID1B, ARID2, ASXL1, ATM, ATR, ATRX, AURKA, AURKB, AXIN1, AXL, BAP1, BARD1, BCL2, BCL2L1, BCL2L2, BCL6, BCOR, BCR, BIRC3, BRAF, BRCA1, BRCA2, BRD4, BRIP1, BTK, CALR, CARD11, CASP8, CBFB, CBL, CCND1, CCND2, CCND3, CCNE1, CD274, CD79A, CD79B, CDC73, CDH1, CDK12, CDK4, CDK6, CDK8, CDKN1A, CDKN1B, CDKN2A, CDKN2B, CDKN2C, CEBPA, CHEK1, CHEK2, CIC, CREBBP, CRKL, CSF1R, CSF3R, CTCF, CTNNB1, CUL3, CUL4A, CXCR4, DAXX, DDR2, DIS3, DNMT1, DNMT3A, DNMT3B, DOT1L, EED, EGFR, EP300, EPAS1, EPHA3, EPHB1, EPHB4, ERBB2, ERBB3, ERBB4, ERCC4, ERG, ERRFI1, ESR1, ETV6, EZH2, FANCA, FANCC, FBXW7, FGF19, FGF3, FGF4, FGFR1, FGFR2, FGFR3, FGFR4, FH, FLCN, FLT1, FLT3, FLT4, FOXA1, FOXL2, FOXP1, FUBP1, FYN, GATA3, GNA11, GNAQ, GNAS, GPS2, GRIN2A, GSK3B, H1-2, H3-3A, H3C2, HDAC1, HGF, HNF1A, HRAS, ID3, IDH1, IDH2, IGF1, IGF1R, IKBKE, IKZF1, IL7R, INPP4B, INSR, IRF4, IRS1, IRS2, JAK1, JAK2, JAK3, JUN, KDM5A, KDM5C, KDM6A, KDR, KEAP1, KIT, KMT2A, KMT2B, KMT2C, KMT2D, KRAS, LYN, MAP2K1, MAP2K2, MAP2K4, MAP3K1, MAP3K13, MAPK1, MAPK3, MCL1, MDM2, MDM4, MED12, MEF2B, MEN1, MERTK, MET, MITF, MLH1, MPL, MRE11, MSH2, MSH3, MSH6, MST1R, MTAP, MTOR, MUTYH, MYB, MYC, MYCN, MYD88, NBN, NCOR1, NF1, NF2, NFE2L2, NFKBIA, NKX2-1, NOTCH1, NOTCH2, NOTCH3, NPM1, NRAS, NSD2, NSD3, NTRK1, NTRK2, NTRK3, PAK1, PALB2, PARP1, PARP2, PAX5, PBRM1, PDCD1, PDCD1LG2, PDGFRA, PDGFRB, PDPK1, PGR, PIK3C2G, PIK3C3, PIK3CA, PIK3CB, PIK3CD, PIK3CG, PIK3R1, PIK3R2, PIM1, PLK2, PMS2, POLD1, POLE, PPARG, PPP2R1A, PRDM1, PREX2, PRKAR1A, PRKCI, PRKN, PTCH1, PTEN, PTPN11, PTPRD, RAC1, RAC2, RAD21, RAD51, RAD51B, RAD51C, RAD51D, RAD52, RAD54L, RAF1, RARA, RB1, RBM10, REL, RET, RHOA, RICTOR, RNF43, ROS1, RPTOR, RUNX1, SDHA, SDHB, SDHC, SDHD, SETD2, SF3B1, SGK1, SMAD2, SMAD4, SMARCA4, SMARCB1, SMO, SMYD3, SOCS1, SOX2, SOX9, SPEN, SPOP, SRC, STAG2, STAT3, STAT5A, STAT5B, STK11, SUFU, SYK, TBX3, TEK, TENT5C, TERT, TET2, TGFBR1, TGFBR2, TMPRSS2, TNFAIP3, TNFRSF14, TOP1, TP53, TSC1, TSC2, TYRO3, U2AF1, VEGFA, VHL, WT1, XPO1, XRCC2, YES1

Column: 41467_2020_19342_MOESM1_ESM.docx-3-Supplementary_Table_4_Groupwise_comparison_of_mutational_frequency_by_molecular_subtype
Caption: the detection of somatic and germline mutations in 484 breast cancer-specific genes (Supplementary Data **1**)  Supplementary Information
Genes (9): AKT1, CBFB, FAM47C, GATA3, KDM6A, PIK3CA, PTEN, TP53, XDH

Column: 41467_2020_19342_MOESM9_ESM.xlsx-supplementary_figure_7-Source_data_for_supplementary_figure_7
Genes (9): AKT1, ATM, CDKN1B, NTRK2, PIK3CA, PIK3R1, PTEN, TP53, TSC1

Column: 41467_2020_19342_MOESM4_ESM.xlsx-Sheet1-Supplementary_Data_1_Sequencing_gene_content_of_the_prospective_cohort
Caption: Supplementary Data 1
Genes (481): ABCB1, ABL1, ADA, AFDN, AFF2, AKAP3, AKT1, AKT2, AKT3, ALDH1A1, ALK, ALOX5, ANKRD11, APC, APP, ARAF, ARID1A, ARID1B, ARID2, ASXL1, ATM, ATN1, ATP2B2, ATR, ATRX, AURKA, AURKB, AURKC, AXIN1, AXL, BAK1, BAX, BCL2, BCL2A1, BCL2L2, BCOR, BCR, BIRC2, BIRC3, BLK, BMP7, BMX, BRAF, BRCA1, BRCA2, BTK, BUB1B, CACNA1D, CAMK2G, CASP8, CAV3, CBFB, CBL, CBLB, CCL1, CCL2, CCL20, CCL7, CCL8, CCND1, CCND2, CCND3, CCNE1, CD274, CDC25A, CDC25B, CDC25C, CDH1, CDH16, CDK16, CDK2, CDK4, CDK6, CDKN1B, CDKN2A, CDKN2B, CETP, CHEK1, CHEK2, CHML, CHRNA4, CHUK, CIC, CLEC19A, CNOT3, CNR1, COL1A1, COL2A1, CREBBP, CRIP1, CRK, CSF1R, CSF3R, CSNK1E, CSNK2A1, CTCF, CTCFL, CUL4A, CUX1, CYP19A1, CYP2C8, CYP2C9, CYP3A4, DCAF4L2, DEK, DGKG, DNMT1, DNMT3A, DNMT3B, DUSP7, DYRK1A, ECT2L, EGFR, EHMT2, EPAS1, EPHA1, EPHA2, EPHA3, EPHB1, EPHB2, EPHB4, EPSTI1, ERBB2, ERBB3, ERBB4, ERCC4, ESR1, EXO1, FAAH, FAM47C, FANCD2, FASN, FBXW7, FER, FES, FGFR1, FGFR2, FGFR3, FGFR4, FGR, FH, FLT1, FLT3, FLT4, FOXA1, FOXO3, FOXP1, FOXQ1, FRK, FSIP1, FYN, GAB2, GATA3, GHRL, GLIS3, GNAS, GOLPH3L, GPR32, GPS2, GRB7, GRIN2A, GSK3A, GSK3B, H1-2, H3C2, HDAC1, HDAC2, HDAC4, HDAC5, HDAC6, HDAC7, HDAC9, HIF1A, HK2, HK3, HMGCR, HRAS, HSP90AA1, HSP90AB1, HSP90B1, HSPA4, IGF1, IGF1R, IKBKB, IL15RA, IL2, IL7R, INSR, INSRR, IRAK1, IRF4, IRS1, IRS2, ITCH, ITGB3, ITGB4, ITK, JAK1, JAK2, JAK3, JUN, KAT6A, KAT8, KCNB2, KCNJ12, KCNJ14, KCNJ2, KCNJ3, KCNJ5, KCNJ6, KCNJ9, KDM1B, KDM4A, KDM5A, KDM6A, KDR, KIF11, KIF26B, KIT, KLLN, KMT2B, KMT2C, KMT2D, KRAS, LCK, LPL, LYN, MAP1A, MAP1B, MAP2, MAP2K1, MAP2K2, MAP2K4, MAP3K1, MAP3K13, MAP3K2, MAP3K4, MAP3K5, MAP3K6, MAP3K7, MAP4, MAP4K3, MAP4K4, MAP4K5, MAP7, MAPK1, MAPK10, MAPK13, MAPK14, MAPK3, MAPK4, MAPK6, MAPK7, MAPK8, MAPRE2, MAPRE3, MAPT, MAST2, MCL1, MDM2, MDM4, MECOM, MECP2, MED23, MEN1, MERTK, MET, MICA, MIEN1, MLH1, MMP1, MMP14, MMP2, MMP3, MMP9, MSH2, MST1R, MTAP, MTHFR, MTOR, MYB, MYC, NCOA1, NCOR1, NEK2, NF1, NF2, NFIB, NFKB1, NFKB2, NFKBIA, NOS1, NOS2, NOS3, NOTCH1, NOTCH2, NOTCH3, NR1H2, NR1H4, NR2F2, NR3C1, NRAS, NSD3, NTRK1, NTRK2, OGG1, OPCML, OR2G3, OR2L2, OR6A2, PAK1, PAK2, PAK3, PALB2, PARP1, PARP2, PBRM1, PCID2, PDE4B, PDE4C, PDE4D, PDGFB, PDGFRA, PDGFRB, PDPK1, PEG10, PFKFB3, PGR, PHF6, PHKA2, PI4K2A, PI4KB, PIK3C3, PIK3CA, PIK3CB, PIK3CD, PIK3CG, PIK3R1, PIK3R2, PIKFYVE, PIM1, PIWIL1, PKD1, PLCG1, PLK2, PLK3, PLPP5, PMS2, PNPLA3, PPARA, PPARG, PRDM1, PREX2, PRKAA1, PRKACA, PRKACB, PRKCA, PRKCB, PRKCD, PRKCE, PRKCG, PRKCQ, PRKCZ, PRKDC, PRKG1, PRKX, PRMT2, PTEN, PTGS2, PTK2, PTK2B, PTK6, PTPN22, PTPRD, PTPRN2, RAB25, RAC1, RAC2, RAD18, RAD51, RAF1, RASAL1, RB1, RBM17, RECQL5, REL, RET, RFC1, RGMB, RHOA, RICTOR, RIPK1, ROCK1, ROCK2, RPGR, RPS6KA1, RPS6KA3, RPS6KA5, RPS6KB1, RPTOR, RRM1, RRM2, RUNX1, RYR2, S100B, S1PR2, SETD2, SF3B1, SGK1, SGK2, SHC1, SHH, SIK2, SIRT1, SIRT7, SLC19A3, SLC5A1, SMAD4, SMARCA4, SMO, SMYD3, SOCS2, SOX9, SPEN, SRC, SRMS, SSTR5, ST8SIA4, STAG2, STAT1, STAT5A, STAT5B, STK11, SYK, TBL1XR1, TBX3, TEC, TEK, TEP1, TERT, TET2, TGFBR1, TKTL1, TLR4, TLR9, TNFRSF11A, TNK2, TNKS2, TOP1, TOP2A, TOP2B, TOP3A, TOP3B, TP53, TPMT, TPRX1, TRARG1, TRIM47, TRIM6-TRIM34, TRIM65, TRPS1, TSC1, TSC2, TTK, TYK2, TYRO3, UNC13D, USH2A, USP9X, VHL, VPS4B, WEE1, WNK3, WNT7A, XBP1, XDH, YES1, ZAP70, ZBP1, ZFP36L1, ZHX2

Column: 41467_2020_19342_MOESM6_ESM.xlsx-Sheet1-Supplementary_Data_3_Fudan_Breast_Cancer_Precision_Medicine_Knowledge_Base_FBC-PreMedKB
Caption: Supplementary Data 3
Genes (32): ABL1, AKT1, ALK, APC, ARID1A, ATM, CDKN2A, DNMT3A, EGFR, ERBB2, ERBB3, ESR1, FGFR1, FGFR3, GNAS, IGF1R, MTOR, NF1, NF2, NOTCH1, NTRK1, NTRK2, PDGFRB, PIK3CA, PIK3R1, PTPRD, RB1, RET, SF3B1, STK11, TSC1, TSC2
